Gene lists read by software from the paper's tables and supplementary files (Rummagene). Names were converted to human gene symbols, whatever the organism studied; row order is not kept.

Genes (107): AAR2, ACOX3, ADGB, AHI1, ANXA13, ARID2, ASAP2, B3GLCT, BORA, C2CD5, CAPS2, CARS1, CCDC149, CCNT2, CEP135, CERKL, CFAP97, CILK1, DAP, DCHS2, DDX60, DEK, DENND4C, DPH6, DTD2, DYNC2H1, EFCC1, EPB41L2, ESRP2, FAM171A2, FBXO46, FGB, FGG, GALC, GNPTAB, GPAA1, GPATCH2, GPATCH8, GPR143, GSPT1, HAO1, HEATR1, HRH1, IGSF21, IL18, INO80B, KIAA0825, KLF12, LCORL, LCT, LGI2, LONRF1, LSM8, MCFD2, MUS81, NAPG, NCAM2, NCKAP5L, NEMP1, NSD3, OTOGL, PDHX, PECR, PLAT, POU1F1, PSEN1, PSMB4, PTS, RAB28, REPS1, RHNO1, RIIAD1, RSRC2, RUFY3, SETDB2, SGCZ, SHPRH, SLC15A1, SLC38A8, SLC3A1, SLTM, SNX25, SNX29, SORBS3, STAT6, STOX1, TACC1, TARBP1, TBC1D32, TMC5, TMEM128, TMEM266, TPK1, TRAK1, TRMT44, TXNIP, TYW3, USP45, USP9X, VPS13A, VRK2, VRK3, WASHC3, ZC3H4, ZFYVE9, ZGRF1, ZNF469
Column: pgen.1010551.s012.xlsx-Sheet1-Gene
Caption: including selection signals in the outgroups (Figs 3 and S6 and Tables 1 and **S5**)  List of branch/taxa found to be under selection by aBSREL in the genus Gallus.(XLSX)  Click here for additional data file

Paper: PMC9851510
